Paper: PMC6972678
Source: Rummagene, which extracts columns of genes from supplementary tables. Genes are given as human symbols even where the study used another organism, and not in the table's order.

Column: JCP-235-3657.nxml--mRNA
Caption: selection results of differently expressed lncRNAs and mRNA are shown in Tables 1 and **2**  The part result of lncRNA–mRNA pathway about differently expressed mRNACXCL3CDC6FAXDC2B4GALT6MPDZAMY1ADAPK1INPP5BLAMA3
Genes (9): DAPK1, FAXDC2, AMY1A, INPP5B, CDC6, B4GALT6, CXCL3, LAMA3, MPDZ
